Paper: PMC12536468
Source: Rummagene, which extracts columns of genes from supplementary tables. Genes are given as human symbols even where the study used another organism, and not in the table's order.

Column: 847FigS1-S3-TabS1-S4.docx-0-Name; 847FigS1-S3-TabS1-S4.docx-0-Unnamed_1
Genes (5): CPT1A ECH1 HADHB ACADL HADHA

Column: 847FigS1-S3-TabS1-S4.docx-2-Gene
Genes (8): NFKB1 ACTB IL6 CPT1A ECH1 HADHA HADHB ACADL
